Paper: PMC12339980
Source: Rummagene, which extracts columns of genes from supplementary tables. Genes are given as human symbols even where the study used another organism, and not in the table's order.

Column: 41598_2025_12622_MOESM1_ESM.pdf-0-Unnamed_0
Genes (37): ACTA2 ACP2 ACOX1 ABAT AAMDC ACADM ACTL6A AAAS ACAT1 ACO1 ABI2 ACAA2 AARS2 ABCC1 AASDHPPT ABHD12 ABCF2 ACOT13 ACSL3 ACSS2 ACAT2 ACIN1 ACAD9 ABHD14B ABCE1 ACSL1 ACTB ACO2 ABCF1 ACOT1 ACADVL ABHD10 ABCB1 ABCD3 ABHD11 ACTBL2 ACOT9

Column: 41598_2025_12622_MOESM1_ESM.pdf-1-ACTN1
Genes (44): ADD1 AGAP3 ADRM1 AHNAK AHCYL1 ACTR10 AIMP1 AHSA1 AK2 AHCY ADAMTS8 AFG3L2 ACTN4 ACTR2 ADAR AKAP12 AKAP17A ADSS2 ADPRS ADSL AGA ADH5 AGPAT4 ADD3 AIMP2 AIDA AGK AKR7A2 ACTR1A ACY1 AFDN AIFM1 AKR1B1 ADH7 AKR1C2 ACTR3 AFAP1 AHCTF1 AK1 AK3 AGPS AKR1A1 ADK AGPAT1

Column: 41598_2025_12622_MOESM1_ESM.pdf-2-alaS
Genes (44): ANP32E APEX1 ANXA4 ALDH4A1 AP2A2 AP3B1 ANXA5 APMAP ALCAM ANXA1 APOOL ALDH6A1 APEH ALDH2 ALDOC AP2M1 AP3M1 ANP32B ALDH9A1 ANP32A ARCN1 ANXA6 AP2S1 ANXA7 API5 ALYREF ALDH5A1 ALG1 APP ARF4 ARF3 APRT AP1G1 ANXA2 ALDOA APOO AP2B1 AP1S1 AP1M1 ANXA11 ALDH18A1 ALDH7A1 ALDH3A2 AP2A1

Column: 41598_2025_12622_MOESM1_ESM.pdf-3-ARHGAP1
Genes (44): ARL8A ARHGEF2 ATP5F1C ASL ATP13A1 ARPC5 ARPC1B ARID1A ATP1B3 ASH2L ARMC9 ATE1 ATP1B1 ARL2 ASPH ASNS ATOX1 ATL3 ARMC10 ARHGEF7 ASCC3 ARL1 ATP1A3 ATP5F1A ATP2A2 ATP1A1 ARL6IP5 ASIC1 ATP2B4 ARSB ATG7 ATAD3B ARPC3 ASAP1 ARPC1A ATP2B1 ATAD1 ATP5F1B ARPC2 ASAH1 ATIC ARL3 ARHGDIA ASCL4

Column: 41598_2025_12622_MOESM1_ESM.pdf-4-ATP5F1D
Genes (42): BANF1 BASP1 BYSL BRCC3 SMARCA4 BUD31 BROX ATP6V1B2 BPNT1 ATP9A BCAT1 ATP5PO ATP6V0A1 B3GAT3 BLOC1S2 ATP5PF BPHL BAG6 ATXN10 ATXN2L BTF3 ATP6V1A ATP5PB B2M BSG ATP5MG BUB3 BPNT2 BCKDHA ATP6V0C BLVRB BCAP31 BCAT2 BAG2 BID BAZ1B BRIX1 ATP5ME BLVRA ATP5PD BDH2 ATP7A

Column: 41598_2025_12622_MOESM1_ESM.pdf-5-BZW1
Genes (42): CAPRIN1 C11orf68 CAP2 C1QBP CARM1 CARS1 CBX8 CASC3 CAPNS1 CAPZA2 CALD1 CALM3 CBX3 CARHSP1 CALML3 CACNA2D1 CCAR1 CAPN1 CALCA CANX CAMK2A CHLSN CBX5 CASP6 CAPZB BKGD C7 C8orf82 CAPN5 CAST CAD CALU CACYBP CAND1 CBX1 CBS CBR1 BZW2 CAPN2 CALR CAPZA1 CAP1

Column: 41598_2025_12622_MOESM1_ESM.pdf-6-CCAR2
Genes (45): CETN2 CELF1 CEP97 CCT6A CFL1 CDK1 CELA2A CHAMP1 CDIPT CD9 CCT4 CCT5 CHCHD4 CD47 CD59 CHCHD5 CCT2 CERS6 CDC42 CCDC47 CCT8 CCT7 CELA1 CDS2 CD200 CDC37 CD276 CHCHD2 CCT3 CDH4 CHCHD3 CGGBP1 CFL2 CDC16 CD63 CHGA CEP170 CHD4 CDK6 CCDC91 CCDC97 CFDP1 CDC5L CDK4 CEND1

Column: 41598_2025_12622_MOESM1_ESM.pdf-7-CHGB
Genes (42): CKAP4 COL3A1 CLPB CLPP CHMP6 CNN3 CLIC1 CISD2 CLTB CLTA CHMP2A CMBL CKS1B CLIC4 CIAO2B CHORDC1 CMAS CLINT1 CNIH4 CNPY2 CNOT1 CHMP4A CNRIP1 CLNS1A CIRBP CNP CHTOP CLPX CHID1 CIAPIN1 COG6 CNOT11 COA7 CLTC CISD1 CKAP5 CNDP2 CHMP4B CLGN CIAO1 COG3 CKB

Column: 41598_2025_12622_MOESM1_ESM.pdf-8-COLGALT1
Genes (43): COX7C COPG2 COX15 CPNE3 COPS3 COPG1 COQ5 COX4I1 CPNE1 CPSF4 COX6B1 CPE COTL1 COPB2 COMT COPA CRMP1 COX17 CORO1B COPE COPS8 CPSF7 COX6C COX20 CPSF6 CRTAP CORO1C COPS4 CRK CPT1A COPS2 COPS6 CRABP1 COX7A2 CRABP2 CRYM CPD COPB1 CRAT COQ9 CPT2 COX5A CRKL

Column: 41598_2025_12622_MOESM1_ESM.pdf-9-CRYZ
Genes (41): CYB5A CSTF2 CYCS CTNNBL1 CSTB CSE1L CTTN CS CYGB CTBP1 CYFIP1 CSNK2B CUL4B CUL3 CUTA CYB5B CSRP2 CTPS1 CTSA CUL2 CTNNA1 CSTF3 CSNK1A1 DAP3 CYB5R1 CYB5R3 CTNND1 CSTF1 CTSB CTSD CTSC CYB561 CTPS2 CTR9 CYP2D7 CXADR CSDE1 CYC1 DARS1 CSRP1 CYRIB

Column: 41598_2025_12622_MOESM1_ESM.pdf-10-DARS2
Genes (44): DDX3X DDX42 DCAF8 DDX23 DBH DHPS DGUOK DEK DCXR DCTN2 DDX18 DHRS3 DDX39A DDX19B DDB1 DDC DDX17 DDT DCAF7 DBT DCTN1 DCTPP1 DDAH1 DCD DBNL DDOST DDX1 DDX46 DCLK1 DCTN4 DDAH2 DENR DCTN3 DDX27 DCPS DBI DBN1 DDX5 DDX21 DDX6 DECR1 DHCR24 DDX54 DFFA

Column: 41598_2025_12622_MOESM1_ESM.pdf-11-DHRS4
Genes (44): DHRS7 DPP7 DSTN DLG1 DYNC1I2 DLAT DUT DYNC1LI1 DNM1L DPY30 DNAJC13 DPYSL2 DNAJC10 DNAJB11 DPYSL5 DIMT1 DOCK7 DNAJA2 DRAP1 DLD DLST DIDO1 DLGAP4 DUSP23 DHX30 DIABLO DKC1 DNASE2 DNAJB6 DNAJC8 DNAJB1 DHX15 DIS3 DNM2 DPM1 DNAJC9 DIS3L2 DPYSL3 DPYS DHX9 DYNC1H1 DPYSL4 DRG1 DPP3

Column: 41598_2025_12622_MOESM1_ESM.pdf-12-DYNC1LI2
Genes (44): EIF3M ECI1 EHD1 EIF2AK2 EEF1D EIF2S1 EIF3H EEF2 EFHD2 DYNLL2 ECHS1 ECPAS EIF3J EIF3F EIF3I EFL1 EFTUD2 EIF3E DYNLRB1 EIF3G EIF3L EIF2A EIF3CL ECSIT EEF1G EBNA1BP2 DYNLT1 EIF3B EIF3K ECH1 EIF2B1 EIF1AX EED EEF1B2 EEF1A2 EHMT2 EDF1 EIF2S3 EDC4 EDC3 EIF3A EIF3D EIF2S2 EIF2B3

Column: 41598_2025_12622_MOESM1_ESM.pdf-13-EIF4A1
Genes (43): ENAH ENO2 ENOPH1 ELOB EIF4B EIF4G1 ERAP1 EML4 EIF5B ERLIN2 EIF4A3 ERLEC1 EIF4G2 ELMOD2 EIF4H EIF5A EIPR1 EIF5 EPRS1 EMC2 EMC1 ERO1A EMC8 ERGIC1 EPDR1 EIF4A2 EIF4E EPS15 ELOF1 EIF4EBP2 EPN1 EMILIN1 ENSA EMC4 EPS15L1 ELOC ENY2 ENO1 EPHX1 ELAVL1 EIF6 ENG ELP1

Column: 41598_2025_12622_MOESM1_ESM.pdf-14-ERP29
Genes (42): FLII FLOT1 FAM234A FH FDPS FDFT1 ESYT1 EXOSC4 ESD FBN1 FERMT2 FBLL1 FKBP14 TIMCC FKBP10 FEN1 EXTL2 EXOSC2 EZR EWSR1 FKBP1A EXOC4 FKBP9 FHL2 FMR1 FKBP3 FLNA FDXR FKBP4 TSLIG3B FARSB FLNC FHL1 ETFB ERP44 FBL FLNB FASN FAF2 ETFA FECH ETF1

Column: 41598_2025_12622_MOESM1_ESM.pdf-15-FNBP1L
Genes (37): GAPDH GLB1 G3BP2 GAP43 GBA1 FUNDC2 FUBP3 GFUS GCSH GFM1 FOXRED1 GCA FUBP1 FTSJ3 FNDC3A GANAB G3BP1 GATD1 FXR2 GAA FTO GART GLG1 GALK1 G6PD FUS FSCN1 FXR1 GABRB3 GGCT GCDH GDI2 GLO1 GLOD4 GGH GALNT2 GARS1

Column: 41598_2025_12622_MOESM1_ESM.pdf-16-GLRX
Genes (41): GNG4 GMPPB GNAO1 GPKOW GNL3 GRPEL1 GON7 GPX7 GLS GNG5 GNPDA1 GOT2 GLYR1 GNAI1 GNG12 GLRX5 GNAQ GMPS GNAI2 GM2A GNB4 GPI GNB1 GRWD1 GNA11 GOT1 GPX1 GLRX3 GPX4 GRK3 GRSF1 GNB2 GLUD1 GNAS GRN GMFB GNG2 GSDME GRHPR GNS GPS1

Column: 41598_2025_12622_MOESM1_ESM.pdf-17-gsiA
Genes (39): GSTO1 HARS2 GUK1 GSTM3 GSS H2AC21 HARS1 HADH H3-7 HADHA GSK3B GSPT2 GSN GSPT1 HADHB HAGH HAT1 H1-5 GTPBP4 H1-1 H2BC21 H6PD GSTP1 GTPBP10 GTF3C1 HBS1L GTF3C5 HAX1 GTF3C4 GTF3C2 GTF2IRD2B GSTZ1 GSTM2 H1-10 GSR H1-0 H2AZ2 GSTK1 GTF2I

Column: 41598_2025_12622_MOESM1_ESM.pdf-18-HCFC1
Genes (41): HIBADH HNRNPAB HDGFL3 HMGCL HNRNPA1 HNRNPLL HLA-A HINT1 HNRNPH1 HDGF HDHD5 HIBCH HMGB2 HP1BP3 HNRNPC HDAC2 HSD17B10 HPRT1 HNRNPUL1 HMGN1 HPS6 HNRNPL HDAC1 HINT3 HLA-B HMGA1 HEXA HNRNPM HMGB3 HNRNPU HNRNPR HK1 HEXB HNRNPH3 HSD17B12 HNRNPA0 HNRNPUL2 HNRNPDL HNRNPD HNRNPF HNRNPA3

Column: 41598_2025_12622_MOESM1_ESM.pdf-19-HSD17B4
Genes (40): HSPA4 IDE IMPDH2 ILF3 HSPH1 INA IPO5 ICAM1 INPP5B HSPD1 IGF2R HSPA14 IMPA1 IFT25 HSDL2 HSPE1 IDI1 IMMT HYOU1 HTRA2 IER3IP1 HSPA5 HSPA1B IAPP HSPB1 HUWE1 HSPA8 HSP90B1 HSPA9 IARS1 ILF2 HSP90AA1 IAH1 IFT27 IARS2 HSP90AB1 HSPBP1 IDH2 IDH3A IGF2BP3

Column: 41598_2025_12622_MOESM1_ESM.pdf-20-IPO9
Genes (42): KPNB1 IST1 IRGQ KIF5B LAMP1 KRT1 KYAT3 KDSR KHSRP LACTB2 LAMTOR5 KARS1 LAMP2 ITGB1 ITGB5 KTN1 KANK2 KIDINS220 JPT2 KPNA2 KRR1 KPNA3 IQGAP1 IRF2BP2 KLC1 KIF21A ITPA ITSN1 ISOC1 KIF2A LAMTOR2 LAMB1 KHDRBS1 ISYNA1 KPNA4 ITGA1 LAMTOR3 KPNA6 KDM1A LANCL1 IWS1 IVD

Column: 41598_2025_12622_MOESM1_ESM.pdf-21-LAP3
Genes (43): LAS1L LYPLA2 LMAN1 LGALS1 LRP1 LIMCH1 LGALS3BP LSM5 LDHB LZIC LBH MAB21L1 LSM3 LASP1 LIMD2 LIMA1 LMAN2 MACF1 LRRC47 LRPAP1 LSM4 LSM1 LSM2 LDHA LYPLA1 LMNB1 LTA4H LPP LRRFIP1 LIN7B LSM8 LSM7 LETM1 LUC7L2 LRRC8A LARS1 LSS LMNB2 LSM6 LRPPRC LRRC59 LNPK LONP1

Column: 41598_2025_12622_MOESM1_ESM.pdf-22-MACROD1
Genes (45): MBTPS2 MAN2B1 MAGI3 MAPK3 MCM4 METTL3 MARCKS MAPT MAT2B MAIP1 MCCC2 MAP1LC3A MAPK1 MAT2A MEX3A MCM6 MAOA MAP4 MEX3D MAPRE3 MAP1B MAP2 METAP2 MATR3 MAPRE1 MAP4K4 MCM7 ME1 MAPRE2 METAP1 MARS1 MCTS1 MANF MCRIP1 MAGOH MDH2 MAGED2 MAPK13 MDK MCM3 MBOAT7 ME2 MCM2 MDH1 MCM5

Column: 41598_2025_12622_MOESM1_ESM.pdf-23-MFGE8
Genes (44): MMP24OS MRPL45 MRPL17 MIOS MRPL9 MRPL19 MRPL27 MGST3 MOGS MOB4 MRPL37 MRPL50 MPDU1 MRPL53 MRPL2 MRPL3 MRPL18 MRPL54 MRPL34 MPRIP MRPL48 MRPL43 MRPL11 MRPS10 MRPL24 MRPL23 MRC2 MRPL20 MLEC MPST MIF MRPL38 MIX23 MMUT MICOS10 MRPL4 MRPL41 MRPL46 MRPL13 MRPL58 MPG MMAB MOB1B MRPL21

Column: 41598_2025_12622_MOESM1_ESM.pdf-24-MRPS15
Genes (43): MRPS31 NAA15 MVP NAA25 MYL6 MYBBP1A MSN MTCH1 MT-ND2 MYEF2 MT-ND5 MTCH2 MRPS22 MTHFD1L MYO1B MS4A14 MYH9 MRPS18A MTAP MT-CO2 MSH2 MRPS23 MRPS9 MXRA7 MSH6 MVB12B MRPS7 MRPS18B MTDH MRPS30 MYH10 MSRB2 MRPS27 NAA10 MRPS24 MYL9 MYO1C MTPN MYL6B MTX2 MTX1 MRTO4 MTHFD1

Column: 41598_2025_12622_MOESM1_ESM.pdf-25-NAA50
Genes (44): NCALD NARS1 NCAM2 NDUFA3 NDUFA2 NDUFS1 NARS2 NAP1L4 NDUFAB1 NDUFA6 NUCLEOLIN NDUFB3 NDUFB9 NCAPD2 NDUFB10 NAP1L1 NDUFA10 NDUFB5 NDUFAF3 NDUFA11 NDUFB4 NDUFA13 NCBP1 NDUFA9 NAT10 NDUFB1 NDUFC2 NASP NDUFAF2 NDUFAF4 NACA NDUFB11 NAPA NCOA7 NCSTN NDUFB6 NDUFA8 NAMPT NDUFA5 NCAPG2 NANS NDUFS2 NAXE NCAM1

Column: 41598_2025_12622_MOESM1_ESM.pdf-26-NDUFS3
Genes (45): NIT2 NENF NOL3 NFKB1 NDUFS4 NPLOC4 NOP58 NME4 NIBAN1 NLN NOC3L NOL6 NIPSNAP3B NME2 NEFM NEU1 NMT1 NPTN NNT NMD3 NDUFS5 NME1 NONO NME3 NES NDUFS8 NIT1 NOMO2 NOP56 NEFL NFKB2 NIPSNAP1 NIF3L1 NPC2 NDUFV1 NQO1 NOD1 NIPSNAP2 NHP2 NHLRC2 NPM1 NPEPPS NDUFS6 NFYA NEDD8

Column: 41598_2025_12622_MOESM1_ESM.pdf-27-NR2C2AP
Genes (46): NUP93 NRDC OGDH NRBP1 NSF NUTF2 NT5C OGT NSFL1C NXN NUCB1 OCIAD2 OCIAD1 NUCB2 NR2F1 OR2Z1 NUDCD3 NUP50 NUP155 NUDT21 NUP37 NT5DC2 NUDC NUP43 NUMA1 OPA1 NUP107 OAT NUP205 NUP85 OGFOD3 NRAS NUDT4 NSDHL NUDCD1 ODR4 NUDT5 NUP98 NRCAM NUCKS1 NT5DC1 NUP188 NUP210 NSUN2 NUDT19 OLA1

Column: 41598_2025_12622_MOESM1_ESM.pdf-28-OR5AC2
Genes (42): PBRM1 PAIP1 P3H1 PCLO PCID2 PACS1 PDCD5 P4HB PARK7 PAF1 PCNP PDCD10 PAPSS1 PABPC4 PBDC1 PCK2 OVCA2 PCOLCE OXSR1 PCYOX1L PCYOX1 PA2G4 PALLD OTUB1 PAK2 PAM16 PAFAH1B2 PALM PCBP2 PCNA PCBP1 PCBP3 PACC1 PAICS PCMT1 OSBP PAFAH1B3 PDCD6 PARP1 PABPC1 P4HA1 PDCD11

Column: 41598_2025_12622_MOESM1_ESM.pdf-29-PDCD6IP
Genes (43): PDIA4 PGAM1 PDS5B PFKP PFAS PEX19 PDIA3 PELP1 PGM2 PDLIM5 PES1 PDLIM7 PGLS PHGDH PFN1 PFKL PDP1 PDHB PHPT1 PHYHIPL PHOX2B PGAM5 PEPD PFDN2 PHC2 PFDN5 PFKM PFDN6 PGRMC1 PFN2 PDHA1 PDLIM4 PGM3 PGM1 PGK1 PDLIM1 PHF20 PEA15 PEBP1 PHF6 PDIA6 PGD PGRMC2

Column: 41598_2025_12622_MOESM1_ESM.pdf-30-PI4K2A
Genes (44): POR PLEC PLD3 PLIN2 PMVK PIR POLR2L POGLUT2 PNN PMPCB PKM PLOD1 POLR1C POGLUT3 PPAT PNP PIN1 PLS3 PMPCA POLR1G PLOD3 PLCB3 PLGRKT PLSCR3 PLAA PIP4K2B POLE3 PICALM PLCG1 PPA1 PPA2 POLR2B PITX1 PITRM1 PLS1 PLRG1 PITPNB POLR2C PNLIP PITHD1 POMK PNPT1 PLIN3 PNO1

Column: 41598_2025_12622_MOESM1_ESM.pdf-31-PPFIA1
Genes (42): PPP3CA PPIA PRDX4 PRDX5 PRDX3 PRCP PPM1A PPP4R2 PPME1 PRDX1 PPP4C PRKAA1 PREP PPP5C PPP4R3A PRAF2 PRKAR2A PRKAR2B PPIC PPOX PPIL1 PPP1CA PRKCSH PPP2R5D PRKACA PPT1 PPP2R1A PPP1R18 PPP1CB PRKCA PPP2R2D PRKAG1 PPP2CB PPP1R14B PRKDC PPM1G PRDX2 PRDX6 PRKAR1A PPIH PPIF PPIB

Column: 41598_2025_12622_MOESM1_ESM.pdf-32-PRKRA
Genes (45): PSMD3 PSMC4 PSMD10 PSMA2 PSMB1 PSMB5 PSMB7 PRPS2 PSMC5 PSMA4 PSMB6 PSMB3 PSMD11 PSMC6 PRPF4 PSMC3 PRPF6 PSMB2 PRMT5 PRPF8 PRPF3 PRPSAP2 PSMB4 PSIP1 PSMA6 PRXL2A PSMA1 PSAP PSMD13 PSMC1 PSMC2 PRRC2C PRPF19 PRPS1 PSMD12 PSMD14 PSMD2 PRMT1 PSAT1 PSMA3 PSMA7 PRPF38A PRPH PSMA5 PSMD1

Column: 41598_2025_12622_MOESM1_ESM.pdf-33-PSMD4
Genes (44): RAB3GAP2 PTPA RAB5A RAB11B PTMA RAB18 PSMF1 PTPN11 PYCR1 PSMD5 PTCD3 RAB39A PTPRE PSMD7 PTBP1 PSME1 QPRT PSMD9 RAB35 PTGES3 PTRHD1 PTGR1 RAB1B PSMD8 PTGES2 PYGL PTPN1 PYCR2 RAB2A PUS7 PSMD6 PYGM RAB14 PYGB RAB10 PXDN RAB32 QARS1 RAB1A PSME3 QDPR PTRH2 PSME2 PTMS

Column: 41598_2025_12622_MOESM1_ESM.pdf-34-RAB5C
Genes (45): RBM3 RASA4B RBM17 RBM8A RAB7A RBM25 RAN RAP1B RAP1A RAD23A RBMXL1 RARS1 RANBP1 RAB6B RBM15B RAD50 RBMX RALB RAMAC RAD23B RAP2C RASSF10 RABL6 RBM14 RBM4B RANBP2 RBBP7 RBBP9 RANGAP1 RAB8A RBBP4 RBM12 RALA RAC3 RABGAP1 RAE1 RBM39 RBM28 RAP1GDS1 RBP1 RALY RBBP5 RBM10 RAVER1 RACK1

Column: 41598_2025_12622_MOESM1_ESM.pdf-35-RBX1
Genes (45): RFTN1 RFC2 RNF213 RPL10A RNF214 RHOG RNH1 RCN1 RPL14 RECQL RHEB RPL12 RNF40 RPAIN RNASET2 RPL18 RCC2 RNPEP RPL17 RRM1 RPIA RP2 RET RCN2 RMDN1 RIC8A RO60 RDX RPL11 RCL1 RDH10 RNGTT RNASEH2A RPL13 RPA2 RPA1 REEP5 RCC1 RPA3 RNMT RNPS1 RELA RNF2 RPL15 RHOT1

Column: 41598_2025_12622_MOESM1_ESM.pdf-36-RPL18A
Genes (40): RPL6 RPL34 RPL38 RPL19 RPL23 RPS10 RPLP1 RPS17 RPS19 RPL32 RPS13 RPN1 RPL21 RPL27A RPL7A RPL37A RPS12 RPL30 RPLP0 RPL7 RPS2 RPL5 RPS15A RPL23A RPL8 RPL4 RPL28 RPL24 RPL3 RPS18 RPL26 RPL36AL RPN2 RPS11 RPLP2 RPL27 RPS14 RPS16 RPL36 RPL35A

Column: 41598_2025_12622_MOESM1_ESM.pdf-37-RPS20
Genes (42): RPS27L RPS8 S100A6 RPS3 S100A11 RUNDC3A RPS29 RUFY3 RUFY1 SAFB RTN4 RTRAF RPS28 RTN1 RTCA SACM1L SAP18 RPS4X RTCB RPS7 RUVBL2 RPS24 RSL1D1 RPS25 RPS5 RRP1 RRM1 RRAGC SAE1 SAR1A RPS21 RPS9 RUVBL1 SAMM50 SARM1 RRP12 RPTOR RPS27A RPSA RRBP1 RUSF1 SARS1

Column: 41598_2025_12622_MOESM1_ESM.pdf-38-SART3
Genes (41): SEC24D SEC63 SEC22B SDHD SCRN2 SEPTIN6 SEC61A1 SF3B2 SCARB2 SEC14L2 SCP2 SBDS SF3A2 SF3A1 SDHB SCAMP3 SF3A3 SET SEC62 SEC23B SERPINH1 SEZ6L2 SDHA SEPTIN10 SCG3 SEC31A SCGN SEC23IP SCRN1 SEC11A SEPTIN11 SCG2 SEPTIN7 SEPTIN9 SCFD1 SEPTIN2 SERBP1 SEC61B SEPHS1 SF3B1 SEC24C

Column: 41598_2025_12622_MOESM1_ESM.pdf-39-SF3B3
Genes (41): SLC44A2 SLIRP SLC30A7 SMARCC1 SLC16A1 SMARCD2 SGTA SLTM SMARCA4 SLC25A6 SFPQ SH3GLB2 SMARCC2 SKI SLC25A24 SLC25A10 SLC25A20 SFXN1 SLC25A23 SKP1 SLC25A3 SGPL1 SKIC2 SKIC8 SLC25A1 SMAD2 SMARCA5 SH3GL1 SLC25A13 SMC2 SHOC2 SMCHD1 SLC3A2 SLC25A15 SIGMAR1 SMAD3 SFXN3 SHMT2 SIN3A SLC25A11 SMC1A

Column: 41598_2025_12622_MOESM1_ESM.pdf-40-SMS
Genes (41): SRP54 SRP68 SNRPE SOD1 SPAG9 SNRPB2 SNU13 SNX6 SRP14 SNRPD3 SPCS2 SORD SPTAN1 SNRNP70 SPR SNX2 SMU1 SNRPD2 SNX3 SNRPD1 SRPK1 SNRPA SPIN1 SNRNP40 SRP72 SNX4 SND1 SNX1 SNRPA1 SNAP29 SRI SRM SNRPF SPTBN1 SNX27 SRP9 SOD2 SNIP1 SNRPB SPARC SNRNP200

Column: 41598_2025_12622_MOESM1_ESM.pdf-41-SRPK2
Genes (44): STRAP SRRM2 STON2 STAT3 SRSF9 SUPT16H SSR1 SUCLG2 STT3B SRPRB SRSF6 SRSF3 STAU1 SRSF7 SS18 STOML2 STIM1 STT3A STEAP2 SUMO2 STUB1 SSRP1 STXBP1 SUGT1 SUCLA2 SUMO1 STIP1 STX12 STRIP1 SRSF8 SSBP1 SUB1 SUN1 SSR3 STMN2 STRN SRPRA SRRT SRSF11 STXBP3 SUCLG1 SRSF1 SRRM1 SSB

Column: 41598_2025_12622_MOESM1_ESM.pdf-42-SUPT6H
Genes (45): TGM2 TCERG1 TARS1 TCEA1 TFRC THYN1 SURF4 TAGLN TIMM13 TIA1 TAGLN3 TAGLN2 THY1 SURF1 THOC5 THRAP3 TFG SYPL1 TFAM TBCB THOP1 TCP1 TCEAL3 SURF6 THEM6 TCOF1 SYNPO2 THUMPD3 TECR FASTKD4 TBL2 TAF10 TGOLN2 TBCA SYNCRIP TBCD TBCE TIAL1 TCEAL5 SYNE2 TACO1 TARDBP TALDO1 TES SYNJ2BP

Column: 41598_2025_12622_MOESM1_ESM.pdf-43-TIMM23
Genes (44): TKT TLN1 TNPO1 TM9SF2 TLE1 TPBG TOP1 TOMM5 TP53BP1 TMEM33 TM7SF2 TMED9 TMED7 TOMM22 TMED10 TIMM44 TOR1AIP1 TNPO3 TMX1 TIPRL TOP2B TM9SF4 TNS3 TMED2 TM9SF3 TMCO1 TMEM35A TMPO TMEM97 TMED4 TOM1 TPI1 TMEM43 TNPO2 TOLLIP TOP2A TMX3 TJP1 TOMM70 TIMM50 TOM1L2 TPM1 TPD52L2 TKFC

Column: 41598_2025_12622_MOESM1_ESM.pdf-44-TPM3
Genes (41): TRMT10C TTYH3 TUT4 TUBA1B TPMT TSG101 TSR1 TUBB3 TUBA1A TRAPPC3 TSN TUBB2A TWF1 TRIM28 TRIR TPM4 TXNDC17 TSPYL5 TUBG1 TRIP12 TXN TRIM25 TRNT1 TSNAX TRIM24 TPP2 TSFM TPR TRAPPC4 TUBB4B TXLNA TXNDC12 TXN2 TRAP1 TSSC4 TWF2 TRA2A TPP1 TUBB TTC1 TPT1

Column: 41598_2025_12622_MOESM1_ESM.pdf-45-TXNDC5
Genes (43): UBLCP1 UBE2V1 UFD1 UBA1 UPF1 UBE2M UFC1 UCHL5 UBTF TYMP UBR4 UGGT1 UNC45A UBE3A UBE2H UBE2D3 UCHL1 UBFD1 UGP2 UBAP2L UBA3 UBXN1 UBE2T UBQLN1 U2AF1L4 UBE2D1 UBE2O UMPS UBL5 TXNL1 UBA6 UBE2Z UBE2L3 UBA2 UBE2E2 UGDH UBE2G2 UBE2NL TXNRD1 UNC119 TXNL4A UNG U2SURP

Column: 41598_2025_12622_MOESM1_ESM.pdf-46-UQCC1
Genes (42): USP5 VGF WARS1 VARS1 WBP2 VBP1 VPS37C WDFY2 UQCRFS1 VCP VPS26A VAT1 VAMP3 USP39 VPS33A VIP UQCRC1 VASP VIPAS39 WASHC3 VIM UQCRC2 VDAC1 VCL VPS45 USP47 USP9X USP14 VTA1 USO1 VAPB WDR12 VDAC3 VPS16 UQCR10 UQCRB UTP15 WDR18 USP7 VAPA WDR1 VDAC2

Column: 41598_2025_12622_MOESM1_ESM.pdf-47-WDR3
Genes (37): XRN2 YBX1 XRCC5 XPNPEP1 XPO4 WDR82 XRCC6 YARS2 YWHAQ WDR36 ZYX WDR43 ZMYM4 ZNF844 ZPR1 ZC3HAV1L WDR48 WDR77 YKT6 YWHAH ZRANB2 XPOT YWHAB YIF1B XPO1 ZNF512 WFS1 YTHDF3 ZMPSTE24 ZNF207 YWHAG ZC3HAV1 YWHAZ YARS1 XPO7 ZNF224 ZC3H4

Column: 41598_2025_12622_MOESM1_ESM.pdf-48-Unnamed_0
Genes (36): DCTPP1 BUD31 GNA11 BLOC1S2 AAAS DUSP23 ACOX1 EMC2 ALG1 EXOSC2 CCAR1 CAMK2A EIF3F FKBP14 ECPAS CHTOP DIABLO ENY2 ABHD10 EPN1 CTPS2 CNRIP1 COMT CASP6 AK1 ARL1 CHID1 EIPR1 BAG2 DIS3L2 ESYT1 CAPN5 ACO1 CD200 CDK4 BID

Column: 41598_2025_12622_MOESM1_ESM.pdf-49-GNL3
Genes (41): NIT2 LAP3 NDUFA11 PCID2 GON7 OR2Z1 KIDINS220 PNO1 MT-ND5 NT5DC1 PBDC1 PNLIP MRPL37 NOL6 NPLOC4 NAA50 LSS GSPT2 IDE NUDT4 HAX1 NDUFS5 MPG LPP HPS6 MAIP1 PHC2 MCCC2 PPP2R2D MTAP MRPL20 NUP188 NDUFS6 GPX7 NIT1 MRPL9 LSM1 PFKL HSPBP1 PPP4R3A HSPA14

Column: 41598_2025_12622_MOESM1_ESM.pdf-50-PRCP
Genes (32): TIAL1 PTPA TIA1 THOC5 THUMPD3 TMCO1 RPIA RBBP5 SKIC8 ZNF844 UNC119 RNF2 SMARCD2 PTPRE STAU1 SYNPO2 SNU13 SIGMAR1 RELA RAD23A RNF214 TUBB2A SRP54 RAB6B ZC3HAV1 SAR1A RABGAP1 RPLP1 TOP2A STX12 VPS37C TYMP

Column: 41598_2025_12622_MOESM1_ESM.pdf-51-Gene_Symbol
Genes (9): VAT1 NAPA ATP6V0C ITSN1 PCLO DNM2 SYNPO2 PPFIA1 NSF
